Source: Rummagene, which extracts columns of genes from supplementary tables. Genes are given as human symbols even where the study used another organism, and not in the table's order.

Genes (13): POMP DXO HTRA2 REX1BD RASSF4 CTSZ KANSL2 MAN2B1 EBI3 DNAJB1 DHRS12 EPC1 CFAP68
Column: pone.0092949.pdf-0-Abbreviation

Paper: PMC3962495
